Paper: PMC9611863
Gene lists read by software from the paper's tables and supplementary files (Rummagene). Names were converted to human gene symbols, whatever the organism studied; row order is not kept.

Column: AN20758251-14-03-085.nxml--Gene
Caption: the transcription levels of 25 previously identified genes in normal and tumor testis samples (**Table 5**)  Transcription levels of testis-specific C2H2 genes in normal and tumor testis samples according to GePIA*ZBTB32PRDM9ZNF541KLF17CTCFLZNF479ZFHX2ZNF487ZNF433ZSCAN5BZNF165ZNF563ZNF473ZSCAN5AZNF628ZNF233ZNF829ZNF646ZNF689ZNF318BNC1ZNF574ZNF728ZNF560ZFP42
Genes (25): ZNF233, CTCFL, BNC1, ZNF728, PRDM9, ZSCAN5B, ZNF479, ZNF560, ZNF574, ZFHX2, ZSCAN5A, ZNF318, ZNF563, ZNF628, ZNF829, ZBTB32, ZNF646, ZNF689, ZNF165, ZNF541, ZNF433, ZNF487, KLF17, ZFP42, ZNF473

Column: AN20758251-14-03-085.nxml--Gene_C2H2
Genes (9): ZNF541, CTCFL, ZBTB32, ZSCAN5A, ZNF473, PRDM9, ZNF560, ZNF487, ZNF165
